Paper: PMC9709113
Gene lists read by software from the paper's tables and supplementary files (Rummagene). Names were converted to human gene symbols, whatever the organism studied; row order is not kept.

Column: fendo-13-1061524.nxml--Nearby_gene
Caption: Genome-wide association studies (GWASs) have identified several loci associated with IR ( **Table 1**)  Variants associated with IR. Adapted from Brown and Yanovski (17)PPARGKLF14IRS1GCKRFTOTCF7L2NAT2TMEM163IGF1MC4RSC4MOLTCERG1LARL15
Genes (13): ARL15, FTO, GCKR, IGF1, IRS1, KLF14, MC4R, MSMO1, NAT2, PPARG, TCERG1L, TCF7L2, TMEM163
